Paper: PMC3492413
Source: Rummagene, which extracts columns of genes from supplementary tables. Genes are given as human symbols even where the study used another organism, and not in the table's order.

Column: pone.0048722.s011.xlsx-summary_table-Unnamed_0
Caption: (Fig 5). Only about 7% (34/495) show cell-cycle dependence in both levels and localization. **Table S1**  The Supplementary table S1 includes the full dataset of protein profiles and scores.(XLSX)  Click here for additional data file
Genes (402): ACOT7 ACTN4 ACTR1A ACTR2 ACYP2 ADK AFDN AKAP8L ALDH3B1 ANLN ANXA2 APLP2 ARID1B ARL3 ARL6IP1 ARPC1A ARPC2 ARPC3 ASAP2 ATF1 ATG3 ATP5F1C ATP5MF ATP5MJ BAG1 BAG2 BAG3 BANK1 BCCIP BEST3 BOD1L1 BRMS1 BSG BTK C1QBP C9orf40 CACNA2D1 CACYBP CALD1 CALM1 CALM2 CAST CAV1 CCDC12 CCDC50 CCDC74A CD164 CD2AP CD44 CD63 CDADC1 CDKN3 CFAP97 CHCHD10 CHCHD2 CHORDC1 CHURC1 CIRBP CISD1 CKS2 CLCN3 CLIC1 CLIC4 CLINT1 CLPTM1 CNN3 COPS6 COTL1 COX16 COX17 COX7C CRKL CSNK1A1 CSTF3 DAD1 DAP DAZAP2 DCBLD2 DDT DDX10 DDX18 DDX46 DDX5 DEK DESI2 DHX15 DHX16 DKKL1 DMTF1 DNAJA1 DNMT1 DYNC1H1 EED EEF1A1 EEF1E1 EEF2 EEF2KMT EIF1AX EIF2S2 EIF2S3 EIF3A EIF3K EIF4A1 EIF4E EIF4E2 EIF4EBP1 EIF4G3 EIF4H EIF5B ENO1 EZR FABP5 FAU FLNB FOSL1 FSCN1 FUBP1 GABARAP GALNT2 GAP43 GLO1 GLRX GMNN GNG11 GSPT1 GTF2F2 H2AZ2 HAT1 HDAC2 HMGA1 HMGA2 HMGB1 HMGN2 HMGN3 HMGXB4 HMMR HNRNPA1 HNRNPA2B1 HNRNPA3 HNRNPC HNRNPD HNRNPM HSP90AA1 HSP90AB1 HSPA4L HSPH1 IFT20 IL3RA ILF2 INPP4B ISOC1 JAGN1 JPT1 KATNA1 KLHL31 KLK2 LARP1 LETM2 LGALS1 LIMA1 LMNA LONRF3 LOXL2 LPIN2 LRRC59 LRRFIP1 LSM3 LYAR MAP2K2 MAPK1 MAPKAP1 MBNL2 MCEE MDH1 METAP2 MMADHC MPLKIP MRPL37 MRPS18B MRTO4 MSRA MTCL1 MTPN MYH9 MYOF MZT2A NACA NASP NCBP2 NDUFAF2 NDUFB11 NDUFB8 NEXN NGRN NHERF1 NIFK NME2 NME4 NMT1 NOL7 NOPCHAP1 NPEPPS NPM1 NSMCE4A NTAN1 NUCKS1 NUCLEOLIN NUDCD2 NUDT3 PABPN1 PAGE1 PAK2 PCBD1 PCMTD2 PDCD5 PDIA5 PFDN5 PFN1 PGK1 PHPT1 PLEC PLS3 POLR1D POLR2F POLR2G POLR2L POLR3GL POMP PPFIBP1 PPIA PPP1R14B PRC1 PRDX5 PREPL PRKAR2A PROCR PRPF40A PRR13 PSIP1 PSMA1 PSMA3 PSMA7 PSMB1 PSMB4 PSMB6 PSMB7 PSMC1 PSMC4 PSMD1 PSMD12 PSMD8 PSMF1 PSPC1 PTPN1 PTPN11 PTTG1IP PXK RAB11A RAB1A RAB33A RAC1 RACK1 RANBP1 RAVER1 RBM27 RBM41 RBM8A RBX1 RFC1 RGS10 RHD RPA2 RPL11 RPL13A RPL18 RPL24 RPL27 RPL27A RPL29 RPL30 RPL36 RPL37 RPL39 RPL41 RPL6 RPL7A RPLP0 RPLP2 RPS12 RPS13 RPS15 RPS16 RPS18 RPS19BP1 RPS2 RPS20 RPS23 RPS24 RPS25 RPS28 RPS3 RPS3A RPS6 RPS7 RPS8 RRAS RSL1D1 RTRAF S100A10 SAFB2 SAP30BP SARNP SCAMP2 SEC14L1 SEC62 SELENOM SERF2 SERPINB6 SF3B1 SF3B6 SH3GLB1 SLBP SLC25A37 SLC6A7 SLTM SMS SNRPD1 SNU13 SNX3 SPART SPATA12 SPATS2 SPCS1 SRM SRRM1 SRSF7 SSBP1 STAU1 STMN1 SUMO2 SVBP TARS1 TBCA TBCB TES TFAM TIMM23 TJP1 TLCD1 TLN2 TMA7 TMEM123 TMEM132D TMPO TOMM70 TOP1 TPM1 TPM3 TRA2B TRAPPC6A TRIM25 TRIR TUBA1B TUBA1C TUBB4B TWF1 TXN TXNL1 TXNRD1 U2AF1 U2SURP UAP1 UBE2K UBE2L3 UBE2N UBE2Q2 UBE2V1 UBE2V2 UGP2 UPF2 UQCRB UQCRFS1 USP14 UTP23 UTP4 VASP VBP1 VCL VMP1 VPS26A VPS4B WASF2 WDR43 XAGE1B YAP1 YBX1 YTHDC1 YWHAE YY1 ZC3H4 ZFAND2A ZNG1E

Column: pone.0048722.s011.xlsx-total_protein-Unnamed_0
Genes (401): ACOT7 ACTR1A ACTR2 ACYP2 ADK AFDN AKAP8L ALDH3B1 ANLN ANXA2 APLP2 ARID1B ARL3 ARL6IP1 ARPC1A ARPC2 ARPC3 ASAP2 ATF1 ATG3 ATP5F1C ATP5MF ATP5MJ BAG1 BAG2 BAG3 BANK1 BCCIP BEST3 BOD1L1 BRMS1 BSG BTK C1QBP C9orf40 CACNA2D1 CACYBP CALD1 CALM1 CALM2 CAST CAV1 CCDC12 CCDC50 CCDC74A CD164 CD2AP CD44 CD63 CDADC1 CDKN3 CFAP97 CHCHD10 CHCHD2 CHORDC1 CHURC1 CIRBP CISD1 CKS2 CLCN3 CLIC1 CLIC4 CLINT1 CLPTM1 CNN3 COPS6 COTL1 COX16 COX17 COX7C CRKL CSNK1A1 CSTF3 DAD1 DAP DAZAP2 DCBLD2 DDT DDX10 DDX18 DDX46 DDX5 DEK DESI2 DHX15 DHX16 DKKL1 DMTF1 DNAJA1 DNMT1 DYNC1H1 EED EEF1A1 EEF1E1 EEF2 EEF2KMT EIF1AX EIF2S2 EIF2S3 EIF3A EIF3K EIF4A1 EIF4E EIF4E2 EIF4EBP1 EIF4G3 EIF4H EIF5B ENO1 EZR FABP5 FAU FLNB FOSL1 FSCN1 FUBP1 GABARAP GALNT2 GAP43 GLO1 GLRX GMNN GNG11 GSPT1 GTF2F2 H2AZ2 HAT1 HDAC2 HMGA1 HMGA2 HMGB1 HMGN2 HMGN3 HMGXB4 HMMR HNRNPA1 HNRNPA2B1 HNRNPA3 HNRNPC HNRNPD HNRNPM HSP90AA1 HSP90AB1 HSPA4L HSPH1 IFT20 IL3RA ILF2 INPP4B ISOC1 JAGN1 JPT1 KATNA1 KLHL31 KLK2 LARP1 LETM2 LGALS1 LIMA1 LMNA LONRF3 LOXL2 LPIN2 LRRC59 LRRFIP1 LSM3 LYAR MAP2K2 MAPK1 MAPKAP1 MBNL2 MCEE MDH1 METAP2 MMADHC MPLKIP MRPL37 MRPS18B MRTO4 MSRA MTCL1 MTPN MYH9 MYOF MZT2A NACA NASP NCBP2 NDUFAF2 NDUFB11 NDUFB8 NEXN NGRN NHERF1 NIFK NME2 NME4 NMT1 NOL7 NOPCHAP1 NPEPPS NPM1 NSMCE4A NTAN1 NUCKS1 NUCLEOLIN NUDCD2 NUDT3 PABPN1 PAGE1 PAK2 PCBD1 PCMTD2 PDCD5 PDIA5 PFDN5 PFN1 PGK1 PHPT1 PLEC PLS3 POLR1D POLR2F POLR2G POLR2L POLR3GL POMP PPFIBP1 PPIA PPP1R14B PRC1 PRDX5 PREPL PRKAR2A PROCR PRPF40A PRR13 PSIP1 PSMA1 PSMA3 PSMA7 PSMB1 PSMB4 PSMB6 PSMB7 PSMC1 PSMC4 PSMD1 PSMD12 PSMD8 PSMF1 PSPC1 PTPN1 PTPN11 PTTG1IP PXK RAB11A RAB1A RAB33A RAC1 RACK1 RANBP1 RAVER1 RBM27 RBM41 RBM8A RBX1 RFC1 RGS10 RHD RPA2 RPL11 RPL13A RPL18 RPL24 RPL27 RPL27A RPL29 RPL30 RPL36 RPL37 RPL39 RPL41 RPL6 RPL7A RPLP0 RPLP2 RPS12 RPS13 RPS15 RPS16 RPS18 RPS19BP1 RPS2 RPS20 RPS23 RPS24 RPS25 RPS28 RPS3 RPS3A RPS6 RPS7 RPS8 RRAS RSL1D1 RTRAF S100A10 SAFB2 SAP30BP SARNP SCAMP2 SEC14L1 SEC62 SELENOM SERF2 SERPINB6 SF3B1 SF3B6 SH3GLB1 SLBP SLC25A37 SLC6A7 SLTM SMS SNRPD1 SNU13 SNX3 SPART SPATA12 SPATS2 SPCS1 SRM SRRM1 SRSF7 SSBP1 STAU1 STMN1 SUMO2 SVBP TARS1 TBCA TBCB TES TFAM TIMM23 TJP1 TLCD1 TLN2 TMA7 TMEM123 TMEM132D TMPO TOMM70 TOP1 TPM1 TPM3 TRA2B TRAPPC6A TRIM25 TRIR TUBA1B TUBA1C TUBB4B TWF1 TXN TXNL1 TXNRD1 U2AF1 U2SURP UAP1 UBE2K UBE2L3 UBE2N UBE2Q2 UBE2V1 UBE2V2 UGP2 UPF2 UQCRB UQCRFS1 USP14 UTP23 UTP4 VASP VBP1 VCL VMP1 VPS26A VPS4B WASF2 WDR43 XAGE1B YAP1 YBX1 YTHDC1 YWHAE YY1 ZC3H4 ZFAND2A ZNG1E

Column: pone.0048722.s011.xlsx-meidan_pixel_protein-Unnamed_0
Genes (386): ACAD11 ACOT7 ACTN4 ACTR1A ACTR2 ACYP2 ADK AFDN AKAP8L ALDH3B1 ANGPTL4 ANLN ANXA2 APLP2 ARHGAP17 ARHGAP18 ARID1B ARL3 ARPC1A ARPC2 ARPC3 ARPC4 ASAP2 ATAD2 ATF1 ATP5F1C ATP5MF ATP5MJ BAG1 BAG2 BAIAP2 BAIAP2L1 BANK1 BEST3 BIN2 BTK C19orf33 C1QBP C9orf40 CACYBP CALD1 CALM1 CALM2 CAST CAV1 CCDC12 CCDC50 CCDC74A CD164 CD2AP CD44 CD63 CDADC1 CDKN3 CHCHD10 CHCHD2 CHORDC1 CINP CIRBP CISD1 CKS2 CLCN3 CLIC4 CLINT1 CLPTM1 CNN3 CNPY3 COPS6 COTL1 COX16 COX17 COX7C CRKL DAD1 DAP DAZAP2 DCBLD2 DDT DDX10 DDX18 DDX46 DDX5 DEK DEXI DHX15 DHX16 DKKL1 DLGAP1 DMTF1 DNAJA1 DNMT1 DUSP18 DYNC1H1 EED EEF1A1 EEF1E1 EEF2 EIF1AX EIF2S2 EIF2S3 EIF3K EIF4A1 EIF4E EIF4E2 EIF4EBP1 EIF4G3 EIF5B EMP3 ENO1 ENY2 ERG EZR FABP5 FADD FAU FBXO9 FIGN FSCN1 FYTTD1 GABARAP GADD45GIP1 GALNT2 GCHFR GLO1 GLRX GMNN GNE GPANK1 GRPEL1 GSPT1 GTF2F2 H2AZ2 HAT1 HDAC2 HDGF HMGB1 HMGN1 HMGN2 HMGN3 HMGXB4 HNRNPA1 HNRNPA2B1 HNRNPD HNRNPM HSP90AA1 HSP90AB1 HSPB1 HSPH1 IFITM2 IL3RA ILF2 ILRUN INPP4B ISOC1 KLF3 KLHL31 KLK2 LETM2 LGALS1 LGALS3 LIMA1 LMNA LONRF3 LOXL2 LRRC59 LRRFIP1 LYAR MAP2K2 MAPKAP1 MCEE MDH1 MEGF6 METAP2 MMADHC MPLKIP MRTO4 MSRA MTCL1 MYH9 MYOF MZT2A NASP NDUFAF2 NDUFB11 NDUFB8 NEXN NGRN NIFK NME1-NME2 NME2 NME4 NMT1 NOL7 NOPCHAP1 NPM1 NQO1 NTAN1 NUCKS1 NUCLEOLIN NUDCD1 NUDCD2 NUDT3 PABPN1 PAGE1 PAWR PCBD1 PCMTD2 PDCD5 PDIA5 PDLIM5 PFDN5 PFN1 PIN4 PLEC PLS3 PNN POLR1D POLR2F POLR2G POLR2L POLR3GL POMP PPIA PPP1R14B PRC1 PRDX5 PREPL PRPF31 PRPF40A PSMA1 PSMA3 PSMA7 PSMB1 PSMB4 PSMB6 PSMB7 PSMC1 PSMC4 PSMD12 PSMD6 PSMF1 PSPC1 PTPN1 PTTG1IP PWP1 PXK RAB11A RAB1A RAB33A RAB5IF RAC1 RACK1 RAD51AP1 RANBP1 RASIP1 RAVER1 RBM27 RBM8A RBX1 RFC1 RGS10 RPA2 RPL11 RPL12 RPL13A RPL18 RPL27 RPL27A RPL29 RPL30 RPL36 RPL37 RPL39 RPL41 RPL6 RPL7A RPLP0 RPLP1 RPP40 RPS12 RPS13 RPS16 RPS17 RPS18 RPS19 RPS19BP1 RPS2 RPS20 RPS24 RPS25 RPS28 RPS3A RPS6 RPS7 RPS8 RRAS RRM1 RSL1D1 S100A10 SAFB2 SAP30BP SERF2 SETMAR SH3GLB1 SH3KBP1 SLBP SLC25A37 SLC6A7 SLTM SMS SNU13 SPATA12 SPCS1 SRI SRM SRRM1 SRRM2 SSBP1 SVBP TARS1 TBCA TBCB TDG TES TFAM THAP7 TIMM23 TJP1 TLCD1 TLN2 TMA7 TMEM123 TMEM132D TMPO TOMM7 TOMM70 TOP1 TPM1 TRAPPC6A TRIM25 TRIR TUBA1B TUBA1C TUBB4B TWF1 TXN TXN2 TXNL1 TXNRD1 U2AF1 U2SURP UAP1 UBE2K UBE2L3 UBE2N UBE2Q2 UBE2V1 UBE2V2 UGCG UPF2 UPK2 UQCRB UQCRFS1 USP10 USP14 UTP11 UTP23 UTP4 UTRN VASP VBP1 VCL VPS26A VPS4B WASF2 WDR1 WDR43 XRCC6 YAF2 YAP1 YBX1 YTHDC1 YY1 ZFAND2A ZFYVE21 ZMYND8

Column: pone.0048722.s011.xlsx-nuclear_ratio_NR-Unnamed_0
Genes (354): ACOT7 ACTN4 ACTR1A ACTR2 ACYP2 ADK AFDN AKAP8L ALDH3B1 ANLN APLP2 ARID1B ARL3 ARL6IP1 ARPC1A ARPC2 ARPC3 ASAP2 ATF1 ATG3 ATP5F1C ATP5MF ATP5MJ BAG1 BAG2 BAG3 BANK1 BCCIP BEST3 BOD1L1 BRMS1 BSG BTK C1QBP C9orf40 CACNA2D1 CACYBP CALD1 CALM1 CALM2 CAST CAV1 CCDC12 CCDC50 CCDC74A CD164 CD2AP CD63 CDADC1 CDKN3 CFAP97 CHCHD10 CHCHD2 CHORDC1 CHURC1 CISD1 CKS2 CLCN3 CLIC1 CLIC4 CLINT1 CLPTM1 CNN3 COPS6 COX16 COX17 CRKL CSNK1A1 CSTF3 DAD1 DAP DAZAP2 DCBLD2 DDT DDX10 DDX18 DDX46 DDX5 DEK DESI2 DHX15 DHX16 DKKL1 DMTF1 DNAJA1 DNMT1 DYNC1H1 EED EEF1A1 EEF1E1 EEF2KMT EIF1AX EIF2S3 EIF3A EIF3K EIF4A1 EIF4E2 EIF4EBP1 EIF4H EIF5B EMP3 ENO1 EZR FABP5 FAU FLNB FOSL1 FSCN1 FUBP1 GABARAP GALNT2 GAP43 GLO1 GLRX GNG11 GSPT1 GTF2F2 HAT1 HDAC2 HMGA2 HMGB1 HMGN2 HMGN3 HMGXB4 HMMR HNRNPA1 HNRNPA2B1 HNRNPA3 HNRNPC HNRNPD HNRNPM HSP90AA1 HSP90AB1 IFT20 IL3RA ILF2 INPP4B ISOC1 JAGN1 JPT1 KATNA1 KLHL31 LARP1 LETM2 LGALS1 LIMA1 LMNA LONRF3 LOXL2 LPIN2 LRRC59 LRRFIP1 LSM3 LYAR MAP2K2 MAPK1 MAPKAP1 MBNL2 MCEE MDH1 METAP2 MMADHC MPLKIP MRPL37 MRPS18B MRTO4 MSRA MTCL1 MTPN MYOF MZT2A NACA NASP NCBP2 NDUFAF2 NDUFB8 NEXN NGRN NHERF1 NIFK NME2 NME4 NMT1 NOL7 NOPCHAP1 NPEPPS NPM1 NSMCE4A NTAN1 NUCKS1 NUCLEOLIN NUDCD2 NUDT3 PABPN1 PAGE1 PAK2 PAWR PCBD1 PCMTD2 PDCD5 PDIA5 PFDN5 PFN1 PGK1 PHPT1 PLEC PLS3 POLR1D POLR2G POLR3GL PPFIBP1 PPIA PPP1R14B PRC1 PREPL PRKAR2A PROCR PRPF40A PSIP1 PSMA1 PSMB6 PSMC1 PSMD1 PSMD8 PSMF1 PSPC1 PTPN1 PTPN11 PTTG1IP PXK RAB11A RAB1A RAB33A RAC1 RACK1 RANBP1 RAVER1 RBM27 RBM41 RBM8A RBX1 RFC1 RGS10 RHD RPL13A RPL18 RPL24 RPL36 RPL37 RPL41 RPL6 RPL7A RPLP0 RPLP2 RPS12 RPS13 RPS16 RPS18 RPS19BP1 RPS20 RPS23 RPS24 RPS25 RPS28 RPS3A RPS7 RRAS RSL1D1 RTRAF S100A10 SAFB2 SAP30BP SARNP SCAMP2 SEC14L1 SEC62 SELENOM SERF2 SERPINB6 SF3B1 SF3B6 SH3GLB1 SLBP SLC25A37 SLC6A7 SLTM SMS SNRPD1 SNU13 SNX3 SNX6 SPART SPATA12 SPATS2 SPCS1 SRM SRRM1 SRSF7 SSBP1 STAU1 SUMO2 SVBP TARS1 TBCB TES TFAM TJP1 TLCD1 TLN2 TMA7 TMEM123 TMEM132D TMPO TOP1 TPM1 TPM3 TRA2B TRAPPC6A TRIM25 TRIR TUBA1B TUBA1C TUBB4B TWF1 TXNL1 TXNRD1 U2AF1 U2SURP UAP1 UBE2L3 UBE2Q2 UBE2V1 UPF2 UQCRB UQCRFS1 USP14 UTP23 UTP4 VBP1 VCL VMP1 VPS26A VPS4B WASF2 WDR43 XAGE1B YAP1 YBX1 YTHDC1 YWHAE YY1 ZC3H4 ZFAND2A ZNG1E

Column: pone.0048722.s011.xlsx-contrast-Unnamed_0
Genes (222): ACOT7 ACYP2 ADK AFDN AKAP8L ALDH3B1 ANLN ANXA2 APLP2 ARID1B ARL3 ARPC1A ATF1 ATP5F1C BAG1 BAG2 BANK1 BEST3 C1QBP CALM1 CALM2 CAV1 CCDC12 CCDC74A CD44 CD63 CIRBP CLPTM1 COPS6 COX16 COX7C DAD1 DAZAP2 DDT DDX10 DDX18 DDX46 DDX5 DEK DHX15 DHX16 DMTF1 DNAJA1 DNMT1 EED EEF1A1 EEF1E1 EEF2 EIF2S2 EIF2S3 EIF3K EIF4A1 EIF4H EIF5B ENO1 FAU FSCN1 FUBP1 GLO1 GSPT1 GTF2F2 H2AZ2 HAT1 HDAC2 HMGN1 HMGN2 HMGN3 HMGXB4 HNRNPA1 HNRNPA2B1 HNRNPA3 HNRNPC HSP90AA1 HSP90AB1 IL3RA ILF2 INPP4B KLHL31 KLK2 LETM2 LIMA1 LMNA LOXL2 LRRC59 MAPKAP1 MDH1 METAP2 MMADHC MPLKIP MRTO4 MTCL1 MYH9 MYOF MZT2A NACA NASP NDUFAF2 NDUFB11 NDUFB8 NEXN NGRN NIFK NME4 NMT1 NOPCHAP1 NPAT NPM1 NTAN1 NUCKS1 NUCLEOLIN PAGE1 PAWR PDIA5 PFDN5 PFN1 PHPT1 PLEC POLR1D POLR2F POLR2L POLR3GL POMP PPIA PPP1R14B PRDX5 PRPF40A PSMA1 PSMA7 PSMB6 PSMC1 PSMC4 PSMF1 PSPC1 PTPN1 PTTG1IP PXK RAB11A RAB1A RAC1 RACK1 RAVER1 RBM27 RFC1 RGS10 RPA2 RPAP3 RPL11 RPL13A RPL18 RPL27A RPL29 RPL30 RPL37 RPL39 RPL41 RPL6 RPL7A RPS12 RPS19BP1 RPS2 RPS24 RPS25 RPS28 RPS3A RPS6 RPS7 RPS8 RRAS RSL1D1 SAP30BP SERF2 SH3GLB1 SLBP SLTM SNRPD1 SNU13 SPATA12 SRRM1 SSBP1 SVBP TARS1 TBCA TBCB TES TFAM TIMM23 TJP1 TLCD1 TLN2 TMA7 TMEM123 TMEM132D TMPO TOMM70 TOP1 TPM1 TRIM25 TRIR TUBA1B TUBA1C TUBB4B TWF1 TXN TXNL1 TXNRD1 U2AF1 U2SURP UBE2L3 UBE2N UPF2 UQCRFS1 UTP23 UTP4 VASP VCL VPS26A VPS4B WDR43 YAP1 YTHDC1 YY1 ZFAND2A

Column: pone.0048722.s011.xlsx-energy-Unnamed_0
Genes (330): ACOT7 ACTR1A ACTR2 ACYP2 ADK AFDN AKAP8L ALDH3B1 ANLN ANXA2 APLP2 ARID1B ARL3 ARPC1A ARPC2 ARPC3 ASAP2 ATF1 ATP5F1C ATP5MF ATP5MJ BAG1 BAG2 BANK1 BEST3 BTK C1QBP C9orf40 CACYBP CALD1 CALM1 CALM2 CAST CAV1 CCDC12 CCDC50 CCDC74A CD164 CD2AP CD44 CD63 CDADC1 CDKN3 CHCHD10 CHCHD2 CHORDC1 CHURC1 CIRBP CKS2 CLCN3 CLIC4 CLINT1 CLPTM1 CNN3 COPS6 COTL1 COX17 COX7C CRKL DAD1 DAP DAZAP2 DCBLD2 DDT DDX10 DDX18 DDX46 DDX5 DEK DHX15 DHX16 DKKL1 DMTF1 DNAJA1 DNMT1 DYNC1H1 EED EEF1A1 EEF1E1 EEF2 EEF2KMT EIF1AX EIF2S2 EIF2S3 EIF3A EIF4A1 EIF4E EIF4EBP1 EIF4G3 EIF4H EIF5B EMP3 ENO1 EZR FABP5 FAU FSCN1 FUBP1 GALNT2 GLO1 GLRX GSPT1 GTF2F2 H2AZ2 HAT1 HDAC2 HMGB1 HMGN1 HMGN2 HMGN3 HMGXB4 HNRNPA1 HNRNPA2B1 HNRNPA3 HNRNPM HSP90AA1 HSP90AB1 HSPH1 IL3RA ILF2 INPP4B ISOC1 JAGN1 JPT1 KLHL31 KLK2 LETM2 LGALS1 LIMA1 LMNA LONRF3 LOXL2 LRRC59 LRRFIP1 LYAR MAP2K2 MAPKAP1 MCEE MDH1 METAP2 MMADHC MPLKIP MRTO4 MSRA MTCL1 MTPN MYH9 MYOF MZT2A NACA NASP NDUFAF2 NDUFB11 NDUFB8 NEXN NGRN NME2 NME4 NMT1 NOL7 NOPCHAP1 NPAT NPEPPS NPM1 NSMCE4A NTAN1 NUCKS1 NUCLEOLIN NUDCD2 NUDT3 PABPN1 PAGE1 PCBD1 PCMTD2 PDCD5 PDIA5 PFDN5 PFN1 PGK1 PHPT1 PIN4 PLEC PLS3 POLR1D POLR2F POLR2G POLR2L POLR3GL POMP PPIA PPP1R14B PRC1 PRDX5 PREPL PRKAR2A PRPF40A PSMA1 PSMA3 PSMA7 PSMB1 PSMB4 PSMB6 PSMB7 PSMC1 PSMC4 PSMD12 PSMF1 PSPC1 PTPN1 PTTG1IP PXK RAB11A RAB1A RAB33A RAC1 RACK1 RANBP1 RAVER1 RBM27 RBM41 RBM8A RBX1 RFC1 RGS10 RHD RPA2 RPAP3 RPL11 RPL13A RPL18 RPL27 RPL27A RPL29 RPL30 RPL36 RPL37 RPL39 RPL41 RPL6 RPL7A RPLP0 RPS12 RPS13 RPS16 RPS17 RPS18 RPS19BP1 RPS2 RPS20 RPS24 RPS25 RPS28 RPS3A RPS6 RPS7 RPS8 RRAS RSL1D1 S100A10 SAFB2 SAP30BP SERF2 SH3GLB1 SLBP SLC25A37 SLC6A7 SLTM SMS SNRPD1 SNU13 SNX6 SPATA12 SPCS1 SRM SRRM1 SSBP1 SVBP TARS1 TBCA TBCB TES TFAM TIMM23 TJP1 TLCD1 TLN2 TMA7 TMEM123 TMEM132D TMPO TOMM70 TOP1 TPM1 TRAPPC6A TRIM25 TRIR TUBA1B TUBA1C TUBB4B TWF1 TXN TXNL1 TXNRD1 U2AF1 U2SURP UAP1 UBE2K UBE2L3 UBE2N UBE2Q2 UBE2V1 UBE2V2 UPF2 UQCRB UQCRFS1 USP14 UTP23 UTP4 VASP VBP1 VCL VPS26A VPS4B WASF2 WDR43 YAP1 YBX1 YY1 ZFAND2A ZFYVE21

Column: pone.0048722.s011.xlsx-correlation-Unnamed_0
Genes (364): ACOT7 ACTR1A ACTR2 ACYP2 ADK AFDN AKAP8L ALDH3B1 ANLN ANXA2 APLP2 ARID1B ARL3 ARPC1A ARPC2 ARPC3 ASAP2 ATAD2 ATF1 ATP5F1C ATP5MF ATP5MJ BAG1 BAG2 BAIAP2L1 BANK1 BEST3 BIN2 BTK C19orf33 C1QBP C9orf40 CACYBP CALD1 CALM1 CALM2 CAST CAV1 CCDC12 CCDC50 CCDC74A CD164 CD2AP CD44 CD63 CDADC1 CDKN3 CHCHD10 CHCHD2 CHORDC1 CINP CIRBP CKS2 CLCN3 CLIC4 CLINT1 CLPTM1 CNN3 CNPY3 COPS6 COTL1 COX17 COX7C CRKL DAD1 DAP DAZAP2 DCBLD2 DDT DDX10 DDX18 DDX46 DDX5 DEK DHX15 DHX16 DKKL1 DMTF1 DNAJA1 DNMT1 DUSP18 DYNC1H1 EED EEF1A1 EEF1E1 EEF2 EEF2KMT EIF1AX EIF2S2 EIF2S3 EIF3A EIF3K EIF4A1 EIF4E EIF4EBP1 EIF4G3 EIF4H EIF5B EMP3 ENO1 ERG EZR FABP5 FADD FAU FSCN1 FUBP1 FYTTD1 GADD45GIP1 GALNT2 GLO1 GLRX GNE GRPEL1 GSPT1 GTF2F2 H2AZ2 HAT1 HDAC2 HMGB1 HMGN1 HMGN2 HMGN3 HMGXB4 HNRNPA1 HNRNPA2B1 HNRNPA3 HNRNPM HSP90AA1 HSP90AB1 HSPH1 IFITM2 IL3RA ILF2 ILRUN INPP4B ISOC1 JAGN1 JPT1 KLHL31 KLK2 LETM2 LGALS1 LIMA1 LMNA LONRF3 LOXL2 LPIN2 LRRC59 LRRFIP1 LYAR MAP2K2 MAPKAP1 MCEE MDH1 MEGF6 METAP2 METTL4 MMADHC MPLKIP MSRA MTCL1 MTPN MYH9 MYOF MZT2A NACA NASP NDUFAF2 NDUFB11 NDUFB8 NDUFS4 NEXN NGRN NME1-NME2 NME2 NME4 NMT1 NOL7 NOPCHAP1 NPAT NPEPPS NPM1 NPM3 NSMCE4A NTAN1 NUCKS1 NUCLEOLIN NUDCD1 NUDCD2 NUDT3 PABPN1 PAGE1 PCBD1 PCMTD2 PDCD5 PDIA5 PDLIM5 PFDN5 PFN1 PGK1 PHPT1 PIN4 PLEC PLS3 POLR1D POLR2F POLR2G POLR2L POLR3GL POMP PPIA PPP1R14B PRC1 PRDX5 PREPL PRKAR2A PRPF31 PRPF40A PSMA1 PSMA3 PSMA7 PSMB1 PSMB4 PSMB6 PSMB7 PSMC1 PSMC4 PSMD12 PSMF1 PSPC1 PTPN1 PTTG1IP PWP1 PXK RAB11A RAB1A RAB33A RAB5IF RAC1 RACK1 RAD51AP1 RAD51B RANBP1 RAVER1 RBM27 RBM41 RBM8A RBX1 RFC1 RGS10 RHD RPA2 RPAP3 RPL11 RPL12 RPL13A RPL18 RPL27 RPL27A RPL29 RPL30 RPL36 RPL37 RPL39 RPL41 RPL6 RPL7A RPLP0 RPP40 RPS12 RPS13 RPS16 RPS17 RPS18 RPS19 RPS19BP1 RPS2 RPS20 RPS24 RPS25 RPS28 RPS3A RPS6 RPS7 RPS8 RRAS RSL1D1 S100A10 SAFB2 SAP30BP SERF2 SH3GLB1 SLBP SLC25A37 SLC6A7 SLTM SMS SNRPD1 SNU13 SNX6 SPATA12 SPCS1 SRI SRM SRRM1 SSBP1 SVBP TARS1 TBCA TBCB TES TFAM THAP7 TIMM23 TJP1 TLCD1 TLN2 TMA7 TMEM123 TMEM132D TMPO TOMM70 TOP1 TPM1 TRAPPC6A TRIM25 TRIR TUBA1B TUBA1C TUBB4B TWF1 TXN TXN2 TXNL1 TXNRD1 U2AF1 U2SURP UAP1 UBE2K UBE2L3 UBE2N UBE2Q2 UBE2V1 UBE2V2 UPF2 UQCRB UQCRFS1 USP14 UTP11 UTP23 UTP4 VBP1 VCL VPS26A VPS4B WASF2 WDR43 YAP1 YBX1 YTHDC1 YY1 ZFAND2A ZFYVE21

Column: pone.0048722.s011.xlsx-homogeneity-Unnamed_0
Genes (365): ACOT7 ACTR1A ACTR2 ACYP2 ADK AFDN AKAP8L ALDH3B1 ANLN ANXA2 APLP2 ARID1B ARL3 ARPC1A ARPC2 ARPC3 ASAP2 ATAD2 ATF1 ATP5F1C ATP5MF ATP5MJ BAG1 BAG2 BAIAP2L1 BANK1 BEST3 BIN2 BTK C19orf33 C1QBP C9orf40 CACYBP CALD1 CALM1 CALM2 CAST CAV1 CCDC12 CCDC50 CCDC74A CD164 CD2AP CD44 CD63 CDADC1 CDKN3 CHCHD10 CHCHD2 CHORDC1 CHURC1 CINP CIRBP CKS2 CLCN3 CLIC4 CLINT1 CLPTM1 CNN3 CNPY3 COPS6 COTL1 COX17 COX7C CRKL DAD1 DAP DAZAP2 DCBLD2 DDT DDX10 DDX18 DDX46 DDX5 DEK DHX15 DHX16 DKKL1 DMTF1 DNAJA1 DNMT1 DUSP18 DYNC1H1 EED EEF1A1 EEF1E1 EEF2 EEF2KMT EIF1AX EIF2S2 EIF2S3 EIF3A EIF3K EIF4A1 EIF4E EIF4EBP1 EIF4G3 EIF4H EIF5B EMP3 ENO1 ERG EZR FABP5 FADD FAU FSCN1 FUBP1 FYTTD1 GADD45GIP1 GALNT2 GLO1 GLRX GNE GRPEL1 GSPT1 GTF2F2 H2AZ2 HAT1 HDAC2 HMGB1 HMGN1 HMGN2 HMGN3 HMGXB4 HNRNPA1 HNRNPA2B1 HNRNPA3 HNRNPM HSP90AA1 HSP90AB1 HSPH1 IFITM2 IL3RA ILF2 ILRUN INPP4B ISOC1 JAGN1 JPT1 KLHL31 KLK2 LETM2 LGALS1 LIMA1 LMNA LONRF3 LOXL2 LPIN2 LRRC59 LRRFIP1 LYAR MAP2K2 MAPKAP1 MCEE MDH1 MEGF6 METAP2 METTL4 MMADHC MPLKIP MRTO4 MSRA MTCL1 MTPN MYH9 MYOF MZT2A NACA NASP NDUFAF2 NDUFB11 NDUFB8 NDUFS4 NEXN NGRN NME1-NME2 NME2 NME4 NMT1 NOL7 NOPCHAP1 NPAT NPEPPS NPM1 NPM3 NSMCE4A NTAN1 NUCKS1 NUCLEOLIN NUDCD1 NUDCD2 NUDT3 PABPN1 PAGE1 PCBD1 PCMTD2 PDCD5 PDIA5 PDLIM5 PFDN5 PFN1 PGK1 PHPT1 PIN4 PLEC PLS3 POLR1D POLR2F POLR2G POLR2L POLR3GL POMP PPIA PPP1R14B PRC1 PRDX5 PREPL PRKAR2A PRPF31 PRPF40A PSMA1 PSMA3 PSMA7 PSMB1 PSMB4 PSMB6 PSMB7 PSMC1 PSMC4 PSMD12 PSMF1 PSPC1 PTPN1 PTTG1IP PWP1 PXK RAB11A RAB1A RAB33A RAB5IF RAC1 RACK1 RAD51AP1 RAD51B RANBP1 RAVER1 RBM27 RBM41 RBM8A RBX1 RFC1 RGS10 RHD RPA2 RPAP3 RPL11 RPL12 RPL13A RPL18 RPL27 RPL27A RPL29 RPL30 RPL36 RPL37 RPL39 RPL41 RPL6 RPL7A RPLP0 RPP40 RPS12 RPS13 RPS16 RPS17 RPS18 RPS19 RPS19BP1 RPS2 RPS20 RPS24 RPS25 RPS28 RPS3A RPS6 RPS7 RPS8 RRAS RSL1D1 S100A10 SAFB2 SAP30BP SERF2 SH3GLB1 SLBP SLC25A37 SLC6A7 SLTM SMS SNRPD1 SNU13 SPATA12 SPCS1 SRI SRM SRRM1 SSBP1 SVBP TARS1 TBCA TBCB TES TFAM THAP7 TIMM23 TJP1 TLCD1 TLN2 TMA7 TMEM123 TMEM132D TMPO TOMM70 TOP1 TPM1 TRAPPC6A TRIM25 TRIR TUBA1B TUBA1C TUBB4B TWF1 TXN TXN2 TXNL1 TXNRD1 U2AF1 U2SURP UAP1 UBE2K UBE2L3 UBE2N UBE2Q2 UBE2V1 UBE2V2 UPF2 UQCRB UQCRFS1 USP14 UTP11 UTP23 UTP4 VBP1 VCL VPS26A VPS4B WASF2 WDR43 YAP1 YBX1 YTHDC1 YY1 ZFAND2A ZFYVE21
